Paper: PMC3019140
Source: Rummagene, which extracts columns of genes from supplementary tables. Genes are given as human symbols even where the study used another organism, and not in the table's order.

Column: 1742-4933-7-16.nxml--Symbol
Caption: of genes was located in close vicinity of the APOE locus on the chromosome **1**  Genes cluster surrounding the APOE gene on human chromosome 19 Region: 45,120K-45,710 K bpLOC147710PVRCEACAM19CEACAM16BCL3CBLCBCAMPVRL2TOMM40APOELOC100129500APOC1APOC1P1APOC4APOC2CLPTM1RELBSFRS16ZNF296GEMIN7
Genes (17): TOMM40, APOC4, NECTIN2, APOC2, CEACAM19, APOC1, CLPTM1, BCL3, BCAM, CLASRP, ZNF296, RELB, APOE, CEACAM16, CBLC, PVR, GEMIN7
